Paper: PMC10577566
Source: Rummagene, which extracts columns of genes from supplementary tables. Genes are given as human symbols even where the study used another organism, and not in the table's order.

Column: EMBJ-42-e113150-s005.xls-public_datasets_used-Factor
Caption: sites using a compendium of publicly available ChIPseq data in mESCs (i.e., Cistrome, Dataset **EV1**)  Dataset EV1  Click here for additional data file
Genes (230): AEBP2, AFF3, AFF4, ARID3A, ASH2L, ATF7IP, ATRX, BMI1, BRD2, BRD4, BTAF1, CAPG, CBX2, CBX3, CBX6, CBX7, CBX8, CDK7, CDK8, CDK9, CDX2, CHD4, CHD7, CHRM2, CREBBP, CTCF, CTNNB1, CTR9, CXXC1, DAXX, DDX21, DGCR8, DNMT3A, DNMT3B, DPF2, DPPA2, DPY30, E2F1, EED, EHMT2, ELK4, ELL2, ELL3, ELOB, EP300, EP400, EPOP, ESRRB, ETV2, EZH2, FGFR1, FLI1, FOXD3, GABPA, GATA1, GATA4, GATA6, GLI1, GMNN, GTF2B, H1-0, H1-3, H2AX, H2AZ1, H3-3B, H3C14, HCFC1, HDAC1, HDAC2, HEXIM1, HEY1, HMGA1, HMGA2, HOXB4, HOXC9, INO80, ISL1, JARID2, JUN, KANSL3, KAT2B, KAT5, KAT8, KDM1A, KDM2A, KDM2B, KDM4A, KDM4B, KDM4C, KDM5B, KDM5C, KDM6A, KDM6B, KLF4, KLF5, KMT2B, KMT2D, LHX3, LMO2, MACROH2A2, MAFK, MAPK8, MAX, MBD1, MBD2, MBD3, MCRS1, MED1, MED12, MEIS1, MEN1, METTL3, MORC3, MSL1, MSL2, MTF2, MYC, MYCN, MYOD1, NANOG, NCAPD3, NCAPH2, NELFA, NEUROD1, NEUROD2, NFYA, NFYB, NFYC, NIPBL, NR0B1, NR4A1, NR5A2, NRF1, NSL1, OLIG2, OTX2, PCGF2, PCGF6, PHC1, PHF19, PHF5A, PHIP, PHOX2A, PKNOX1, POLR2A, POLR2B, POU3F1, POU3F2, POU5F1, PRDM14, PRDM15, PRDM4, RAD21, RAD23B, RAG1, RARA, RARG, RBBP5, RBPJ, RCOR1, REST, RFX1, RNF2, RUNX1, RUVBL1, RXRA, RYBP, SALL1, SALL4, SAP18, SETDB1, SIN3A, SINHCAF, SIRT6, SMAD3, SMAD4, SMARCA4, SMARCAD1, SMC1A, SMC3, SOX17, SOX2, SOX3, SP1, SPI1, SS18, STAG1, STAG2, STAT3, SUPT5H, SUZ12, TAF1, TAF3, TAF9B, TAL1, TASOR, TBP, TBX3, TBXT, TCF12, TCF3, TCF7L1, TDG, TET1, TET2, TFAP2C, TFCP2, TFE3, TGIF1, TGIF2, THAP11, TMPRSS4, TOP2A, TP53, TRIM28, USP16, USP7, UTF1, WDR5, YY1, ZBTB2, ZC3H11A, ZFP57, ZFX, ZIC2, ZMYND8, ZNF143, ZNF322, ZNF384, ZNF568
